Paper: PMC12562129
Gene lists read by software from the paper's tables and supplementary files (Rummagene). Names were converted to human gene symbols, whatever the organism studied; row order is not kept.

Column: antioxidants-14-01185.nxml-Table_1-Gene
Genes (7): GCLM, GCLC, ALOX15, STEAP3, LPCAT3, GPX4, ACSL4
